Source: Rummagene, which extracts columns of genes from supplementary tables. Genes are given as human symbols even where the study used another organism, and not in the table's order.

Genes (31): VPREB3, HLF, SPON1, C22orf15, CDKN1A, TAPT1, ZBTB17, PROM1, SPATA24, SMARCB1, PXN, CLCNKA, CCDC136, FAM131C, PROB1, FLNC, NMB, SLC23A1, ALPK3, HSPB7, SPEN, MZB1, FKBP7, MMP11, SEC23IP, DNAJC18, PRKRA, PDZRN3, TIAL1, WDR73, MTSS1
Column: media-1.xlsx-MRI-LVEF-gene_name

Genes (9): WNT3, FKBP7, MYOZ1, PRKRA, PLEKHA3, PJVK, PSMC3, IGF2, HSPA4
Column: media-1.xlsx-MRI-LVM-gene_name

Genes (43): MTSS1, ZBTB17, FBXO46, ALPK3, PRKRA, DMWD, PROM1, SEC23IP, CCDC136, VPREB3, FLNC, TWF2, LRRFIP2, KCTD16, MEIOSIN, ZSCAN2, TAPT1, FKBP7, NMB, SLC23A1, SPEN, TIAL1, FAM131C, HLF, SMARCB1, WDR73, MYPOP, CLCNKA, SYMPK, PXN, SPON1, SPATS2L, MMP11, C22orf15, PLEKHA3, FOXA3, YIPF5, MLF1, SH2B3, MZB1, MAP3K7, HSPB7, PROB1
Column: media-1.xlsx-MRI-LVESV-gene_name

Genes (32): SIX5, NICN1, SRRT, CEP85L, ZFPM1, TIAL1, SH2B3, HECTD4, MYPOP, DMWD, TRIP6, PRKRA, IHO1, TESK2, SPATS2L, QRICH1, ACHE, AMT, TCTA, PLN, DAG1, FBXO46, FKBP7, FOXA3, USP4, TWF2, MLF1, MEIOSIN, GPX1, GIGYF1, SYMPK, PLEKHA3
Column: media-1.xlsx-MRI-LVEDV-gene_name

Genes (217): AIF1, TMEM150A, C5orf47, HEATR5B, DCAKD, CAMK2G, NMB, CWC25, SYNPO2L, GGCX, NELFE, USP36, SLC6A6, CTNNAL1, TTC17, GTF2I, CAV2, ALPK3, IHO1, HOXC6, USP4, RNF112, VPS37B, NFKBIL1, ABHD17C, CCDC71, CRIM1, TSPOAP1, CDKN2B, E2F6, ALG3, RIC8B, ZBTB17, SPATA24, POFUT4, TBC1D2B, NKX2-5, CLIC1, ATF6B, FAM149B1, PSMA5, ELP1, CLCNKA, POM121C, HSD17B12, FBXL20, FAM13B, ERBB2, HHIPL1, CRIP3, SRSF3, ADCY5, GLP1R, BACE2, FOXK1, PLPP3, PCNP, MST1R, DAG1, NAT9, SPEN, DDX39B, TMEM263, ACTN2, CDKN1A, PHIP, FAM180B, RPRML, SLC5A11, TTC39A, PRKCA, RFC1, NPC1, GSDMB, EVI5, TBC1D17, TMEM170A, XPO7, MLIP, C17orf58, GTF2IRD2, WNT3, NEK10, PROB1, MED1, INKA1, KCNK3, TMEM106B, PTP4A1, CYTH1, IP6K1, WWP2, RNF123, PSMG1, DXO, NR3C1, STARD3, SEC24C, PEAK1, SLC35D4, BCAR1, NICN1, ADM, TFAP2B, METTL16, TRUB2, SURF1, GATAD1, B9D1, CHMP3, NOS3, CLDN7, GPANK1, ABCG5, EDNRA, FGF5, DNAJC18, MLF1, MYOZ1, AGPAT1, FLNC, MZB1, ILRUN, CFB, PNMT, MAPK7, NCF1, PRRT1, HMBS, CELF1, MLLT10, HNRNPA0, APEH, CAST, LTN1, ZBTB46, P4HA1, AMPD3, RPAP2, GOSR2, MMP11, HSPB7, GFI1, PNKP, LETMD1, NMT1, RRAGD, AMT, POLK, CDHR4, BAG6, BPTF, SKOR1, FAM131C, TNNT3, RNF11, PLAU, IRAK1BP1, MTSS1, ZC3HC1, PHACTR1, NUDT13, SNRPC, MIEN1, ATF1, NCR3, CFAP70, PTPMT1, MIA3, PGAP3, HLA-DQA2, GIPR, SLC44A4, AOPEP, AIDA, CDC16, TMEM245, SLC23A1, SPATS2L, SAPCD1, CCDC136, HYKK, ABCC10, TGFB1, MRPS16, STRN, RDH10, KLHDC8B, ACTN1, DCLRE1B, PSRC1, HPR, DNAJC9, USP54, CAV1, AGAP5, DENND10, TCTA, VAMP5, USP39, HAGHL, WDR73, ENPEP, UPF1, RARRES1, ABCG8, PHTF1, USP38, PPP1R1B, ATG9B, GNRHR, SMG6, GPX1, RMC1, ECE2, MED22, CRTC1
Column: media-1.xlsx-HF-Multi-Ancestry-gene_name

Genes (181): NPC1, SLC35D4, HSD17B12, PNKP, INKA1, ECD, SYNPO2L, DRD2, PLAU, HLA-DQB2, CDKN2B, CLIC1, CLCNKA, POFUT4, PTP4A1, RNF123, LY6G6C, CAMK2G, KLHDC8B, HP, PPP1R1B, RNF11, PSMA5, TGFB1, PSMA4, NELFE, CLDN7, NEK10, LETMD1, ILRUN, WDR73, ANXA7, CHMP3, SAPCD1, MRPS16, CDKN1A, PINX1, HSPB7, DCLRE1B, CDHR4, AGAP5, GIPR, ADM, NMT1, ELP1, TMEM106B, RIC8B, PTPMT1, CWC25, PHIP, FAM131C, FAM13B, DENND10, MYOZ1, PSRC1, FLNC, MAPK7, GOLGA2, NMB, CAV2, GPANK1, HELZ, IRAK1BP1, SNRPC, USP36, VAMP5, GATAD1, CTNNAL1, LGR4, SURF1, ACTN2, CCDC136, HYKK, HOXC6, P4HA1, NUDT13, CFB, POM121C, RRAGD, SLC11A2, AIDA, ADAR, ECE2, BCAR1, METTL16, TTC39A, ZBTB17, HHIPL1, ZC3HC1, RPRML, SPATS2L, HLA-DQA1, DNAJC9, NFKBIL1, BAG6, TMEM170A, ABHD17C, LTN1, AMPD3, FAM180B, TMEM150A, DCAKD, BHLHE22, NEGR1, GPX1, ZPR1, PSMG1, STRN, CRTC1, GTF2IRD2, WNT3, SLC44A4, CAST, WWP2, GLP1R, VWA7, CELF1, RMC1, TBC1D17, BACE2, USP39, SMIM26, GGCX, C4A, MED1, PNMT, WFS1, TNNT3, MED22, MLIP, SEC24C, PHACTR1, MIA3, EVI5, HLA-DQA2, NCF1, ERBB2, GOSR2, RNF5, IP6K1, SMYD4, AOPEP, FBXO46, AIF1, FBXL20, CSNK2B, GSDMB, HLA-DRB1, PHTF1, ENPEP, CYTH1, B9D1, BPTF, HPR, PGAP3, PRRT1, CAV1, HNRNPA0, TMEM245, TMEM263, AGER, USP54, FAM149B1, CRIP3, CFAP70, ZFYVE1, EDNRA, GTF2I, RNF112, MIEN1, IHO1, C5orf47, VPS37B, ATP5MC1, E2F6, RIOK3, NR3C1, AGPAT1, SPEN, UPF1, ABCC10
Column: media-1.xlsx-HF-EUR-gene_name

Genes (21): LGR5, OAF, AIDA, ADSL, NCF1, SWAP70, MDGA1, CD36, APOH, NELL1, QSOX2, ASIP, NME4, DNAJA4, RARRES1, PNKP, PCYOX1, GALNT16, NDST1, PCSK9, RGMB
Column: media-2.xlsx-HF-Multi-Ancestry-gene

Genes (24): HLA-DQA2, ASIP, DNAJA4, NDST1, NCF1, NME4, RGMB, GALNT16, PCYOX1, CD36, NCR3, SWAP70, TNXB, QSOX2, NELL1, AIDA, PCSK9, LGR5, ADSL, PNKP, RARRES1, APOH, OAF, MDGA1
Column: media-2.xlsx-HF-Multi-Ancestry-gene_name

Genes (16): ADSL, ITIH4, LGR5, APOH, PNKP, AIDA, MST1, NELL1, RGMB, NCF1, NME4, GALNT16, MAPK3, GSTM1, ASIP, PCSK9
Column: media-2.xlsx-HF-EUR-gene

Genes (17): LGR5, MAPK3, GSTM1, AIDA, APOH, NME4, NCF1, ADSL, PNKP, RGMB, ASIP, ITIH4, PCSK9, MST1, NELL1, GALNT16, TNXB
Column: media-2.xlsx-HF-EUR-gene_name

Genes (17): MZB1, MTSS1, FKBP7, PXN, ALPK3, PROM1, SMARCB1, C2, TIAL1, TAPT1, SLC23A1, DNAJC18, FLNC, CLCNKA, PRKRA, CDKN1A, NMB
Column: media-3.xlsx-MRI-LVEF-GeneCount

Genes (9): PSMC3, PRKRA, IGF2, MYOZ1, HSPA4, PLEKHA3, FKBP7, THBS4, WNT3
Column: media-3.xlsx-MRI-LVM-GeneCount

Genes (18): NMB, YIPF5, TIAL1, CLCNKA, FKBP7, PROM1, TAPT1, SMARCB1, MZB1, RAB5A, PXN, ALPK3, SH2B3, SLC23A1, MAP3K7, TWF2, PRKRA, MTSS1
Column: media-3.xlsx-MRI-LVESV-GeneCount

Genes (20): PLN, TCTA, FKBP7, FOXA3, PRKRA, GIGYF1, SRRT, PLEKHA3, SYMPK, ENG, GPX1, TWF2, ZFPM1, ACHE, USP4, TIAL1, DAG1, SH2B3, QRICH1, AMT
Column: media-3.xlsx-MRI-LVEDV-GeneCount

Paper: PMC11326335
